Paper: PMC13710146 (part 1 of 4)
Gene lists read by software from the paper's tables and supplementary files (Rummagene). Names were converted to human gene symbols, whatever the organism studied; row order is not kept.

Column: mmc12.xlsx-in-Gene
Genes (2272): G0S2, CARS2, DCAF1, EIF4G1, NAGK, POGK, PER2, TTC27, NOL8, SMS, LRCH3, PEA15, GRAMD4, SRFBP1, PDE1B, RPL31, GALNT1, DTX4, VASH1, UBE2W, STAT1, PIP4K2A, CPPED1, TNIP3, PDS5A, HSP90AA1, PCSK7, CD151, SLC9A7, ACTG1, DDX21, MMP19, SERPINE1, NCR3LG1, SGK3, DHX37, PNKD, NOL9, ATG16L1, UTP6, ZFYVE26, GPRIN3, OPHN1, RNMT, OTULINL, MAT2A, SERPINB2, ELF1, DHX35, ITGAM, HNRNPAB, PRH1, SETDB1, FRG1, CD163, STAC, CAMSAP2, PMFBP1, TLN1, SCG5, MAP4K4, CD300E, CAMK1, HNRNPDL, LIMD2, UBE2Z, RPS24, CEP135, RGCC, CKAP5, RASSF4, PTGR1, CHD2, MRPL1, SMAD7, MTAP, PUS1, IL17RA, RGS10, GAB3, FKBP15, RHOU, PDZD8, SUCLG2, BNIP3L, SRSF1, CD300LF, LSG1, IRAK2, NFAT5, ACP5, RGS12, RPE, HSPB1, CCT4, ATG7, SDAD1, KDM2A, IL18BP, RRBP1, CAMK1D, ABHD2, SERINC5, P2RX1, CUL4A, CLN6, CPM, OSGEP, CTNND1, FRMD4B, DMXL2, NSUN6, RFTN1, MITF, RPLP2, ACADVL, SLC43A3, ATP5MC2, GCN1, MRC1, ITGA1, HNRNPF, RNF166, PAXBP1, WDPCP, PUM1, APMAP, ZNF267, ABCA1, SLC27A4, UTP14A, CA2, BIRC3, ADCY7, TOP3A, EIF3H, RPS15, GSTK1, RNF144B, PXN, IPO11, SORT1, C1orf122, IMMP2L, TLR4, PREX1, KANSL1L, DPH6, USP9X, ETFA, RHBDD2, EIF3E, NARS1, ELP2, BNIP2, CDR2, SLFN5, CD44, HEXA, DBF4, GALK2, RTN4, RPS9, PITPNA, NUDCD1, DENND4A, EIF4B, NEU3, TRIT1, LDLRAD4, SPG7, PRKRIP1, OMA1, KCNC3, KDM1A, CDYL2, LRRC8D, RASSF2, FCAR, TNFSF14, M6PR, TMX2, PECAM1, IDH3A, TFPI2, FGL2, DUSP5, KIAA0513, KMT2C, BCL2A1, VAT1, FNDC3A, NANS, TRAF1, ZFYVE28, IREB2, SPN, HLA-DPB1, CASP8, SETX, COX10, PUDP, PDXDC1, CMTM7, FOSL2, ACTR2, EIF4A1, RUSC2, MACROH2A1, ZNRF2, NUP88, ARL5A, PIBF1, NSD1, SMIM15, SMCO4, CCR2, TMEM176B, NFKBIA, ZHX2, HK3, XPNPEP1, PI4K2A, EML4, SPIRE1, SF3B3, CD82, CD14, ST3GAL6, PNN, MTHFD2, TATDN1, FOXO1, NUP93, MT-ND4, ASAP1, TIMP2, IFNAR2, CD84, SEMA4B, TAPT1, UTP18, GNA12, STEAP1B, SMG5, ALOX5, LYZ, SSH2, PACSIN2, COG5, SLC25A25, PPP3CC, OPA3, FLOT1, PARP14, RMND1, EIF2AK2, FLVCR2, LSM7, SLC8A1, SEC63, CPEB3, RAD50, SLC25A19, SLC31A1, KARS1, DCAF8, NAMPT, IBTK, RAB8B, DDX1, JUN, JARID2, TAOK3, KLF7, RAP1GDS1, EGR1, MIS18BP1, CDKN1A, RPS7, ZYG11B, GCNT1, CREB5, HYOU1, HERC2, RHOH, GNL3L, ANP32B, TRAP1, TENT2, CCR1, TRABD, SLAMF7, DUSP1, STX7, OLA1, XPC, AHR, SLC20A2, CIITA, PTPN18, LONP1, PBRM1, MACF1, TMEM117, FCGR2A, CBX6, CST3, HLA-DMB, ATP2C1, NUMB, FTH1, FAR1, VPS13C, BLVRB, IVNS1ABP, EBF1, RNASE1, ARRDC4, MT-CO2, IL1A, ARHGAP9, VEGFB, LCP1, HS3ST3B1, NDUFS1, TRMU, ATP2B1, MRPS35, FUCA2, LYN, TIMP1, MYOF, PTPN1, IDH2, TBC1D9, SOCS3, ABAT, RPS19, NELFCD, MICALL1, SSH1, DCAF7, GRSF1, SLC24A3, NUP160, TMEM192, RRAGC, RAB1A, HNRNPH1, SLC12A9, GTF2IRD1, STARD13, DRAM2, HDHD5, SERTAD2, TNS1, TNFAIP8, RANGAP1, ZFP36L1, DUS1L, MAFG, VWA8, ZNF627, AP1B1, CEP95, ADAP1, SLC7A7, ME1, PARVG, LARS1, ARFGEF2, S100A8, CDC42EP3, TBC1D14, SHLD2, FOXN3, AP2A2, ST3GAL2, GADD45GIP1, MAP3K5, FMNL1, SSR1, XPO5, MMP9, FHIT, RPL11, SFMBT2, FHL3, GANC, TRIM38, TTLL3, PCYT1A, FCGR2B, COXFA4L3, BEST1, PDIA6, MTSS1, DOCK8, AHCYL1, ETNK1, ABR, FAM120A, RPL21, IQSEC2, TBK1, NHSL1, PTGS1, SMYD3, DDHD1, KIFC3, LYAR, PTCD3, HAVCR2, CSPP1, PLEKHA2, MTF1, METTL8, RAB31, THADA, TRIM14, ABCA5, TTC7A, YTHDF2, RPL37A, RELT, CA12, EIF4G3, THOC1, RPS13, HERC1, RCC2, XRCC1, ADGRE2, G6PD, RERE, YARS1, SLTM, EIPR1, SRPK1, TBC1D1, MAP3K2, D2HGDH, CCL3, OXR1, ANAPC5, BIN2, RAB11FIP1, KIAA0319, SIN3B, USP10, G3BP2, ELP3, PGS1, CLEC4A, RBM47, FCN1, P2RY11, PSTPIP1, PPP1R9B, HSPA8, CCDC170, OGT, RCBTB2, TMEM181, CALR, LRPAP1, AK4, AP4E1, SMIM3, KCNK6, HSPA5, VNN2, METTL16, CTSZ, GOLGA3, HMOX2, CCT2, LRRC8C, MYO1G, RPS14, HYCC1, ACSL5, PPP1R15A, ADORA2A, SERF2, NUP85, SELENOI, OSBPL8, CCDC88A, TPMT, PRKCD, GAPT, ESRRA, MTCH2, CHST15, PTPRC, EGR2, RIN2, CCL4, CD86, TECPR1, CPSF6, TCOF1, KYNU, RPS6KA2, RSBN1L, ACACA, ACSL3, EFTUD2, ARL15, UBXN11, CSF1, AMD1, CMC1, NIN, ADAMTSL4, GNL2, ENOSF1, RPL9, LGALS3, RBM6, RFFL, SAMHD1, VPS53, BCAR3, MKNK2, ANKH, HNRNPLL, PLBD2, MDFIC, TMCC3, TRPM7, TTLL5, CES1, HNRNPA3, MCCC1, THBS1, SEH1L, BTG3, NPM1, TASOR2, ACTB, SH3PXD2A, TPST1, LRP1, PDHA1, WWP1, PUM3, EHD1, EAF1, ATP5F1D, BMP2K, NETO2, ATAD2B, CXCL3, GTPBP4, ZNF395, TMPO, RB1, SASH1, GBE1, IRF5, NOL10, PLAGL2, MYO19, EFR3A, DTNBP1, PDE4DIP, CYRIB, GNL3, CKAP4, FGD3, TMED3, NSUN4, ARID1A, GNAQ, FOXN2, SH3BP5, KCNE3, CLN8, PTDSS1, LPL, DCTN2, BAIAP2, TIMM17A, DICER1, HLA-DPA1, SND1, CNN2, PFKFB3, CFP, EXOC4, ZBTB1, CLASRP, MKNK1, IKZF1, HPSE, FARS2, ATP2A3, MYO9A, FBP1, EIF1AX, ABCB7, LPCAT2, DDX18, GLMN, CHCHD3, EEF1B2, MB21D2, DISC1, PAPSS2, WRN, PPIG, SUMF1, INPP5B, OPA1, NSMCE2, PARP8, MED13, SOD2, SART1, RPLP1, SFT2D2, ADAMTS14, PEDS1, DKC1, EIF3A, MGAT5, CDK11A, SLC1A3, CBX3, EAF2, ADGRE3, ATRN, RNF121, ITGB3, PEPD, CHST11, SLC38A6, ADA, RPL7L1, WDR19, UGGT2, EVI5, CMKLR1, SCP2, MAP4, SEC62, RPL6, SPG21, STK38L, H1-4, MAMLD1, APBB3, USP8, NFATC3, GAS7, POLR3A, SCLT1, PES1, GIGYF2, EPAS1, ATP13A3, TBL1XR1, SNX9, ERICH1, DOK2, RPL22, YBX3, C3, SLC8B1, TMEM150B, UBAC1, ME2, TP53BP2, CAB39, SH3BGRL, NBPF9, RELB, HIF1A, MAPKAPK5, NSMAF, ST3GAL1, RPL27, TRMT2A, RYBP, UBE2E2, LMNA, TTC17, CARD19, GNAS, ATRX, OTUD4, CD93, PRAM1, RRP7A, LRRK1, GAB2, CYSTM1, RPL13A, MACO1, ADAMDEC1, PRKX, DCPH1, PTK2B, ACP3, SLFN11, TNFSF13, RSKR, MYO1E, CERS6, AGAP3, EMC1, FTO, R3HDM1, PICALM, SCPEP1, RPL23A, STT3B, SNX30, HEATR1, SNX24, CELF2, RHBDF2, IL1B, AP1AR, FCHSD2, TSR1, TEC, PIK3R5, GPD2, PBX3, AIMP1, URB1, DHX38, HNRNPA1, RRP12, TNFAIP6, AATF, ATF7IP2, LRRC25, FGD4, LILRB1, ABCC5, CCSER2, VMP1, GLIPR2, SLF2, RPTOR, IKBKB, MBOAT7, RCAN1, HIBADH, PAM16, SPRED1, RPS5, PPBP, KCNAB2, BTF3, RPL29, EIF2S1, ZNF235, ANPEP, STX11, SNX8, RRP1B, PLPP5, HIVEP3, DHX9, EXOC3, GOLGA2, PSMB7, WWC3, SUMF2, ETV5, DDX54, PLA2G7, SAMSN1, RPS6KA5, MAN1A2, TLR2, FHAD1, PPAN, NFKB1, POLR1A, OPTN, NBEAL2, XCR1, PPRC1, ENO1, IDH1, ATP6AP2, RPL7, HLX, GART, RPS18, TDRD3, CA5B, ABCC3, SLCO3A1, ZSWIM4, NRG1, VKORC1L1, IL19, SEPTIN2, EIF2B3, NOLC1, FSD1L, TUBGCP3, HSPH1, RTL5, GNB4, SKAP2, DPYD, NPL, ARHGDIB, FYCO1, MED29, LETMD1, TANGO6, DOCK4, CYBA, NR2C2, ITGB2, KDM7A, MNDA, MEF2A, CCT6A, EVI2B, SMARCA2, PABPN1, MAPKAPK2, ANO10, DENND3, VEGFA, VPS54, PLAUR, SEL1L, ARHGAP31, MGA, AGTRAP, STAB1, PCK2, MGAT4A, SNX1, TRIM44, RBM25, LRP10, MESD, LGALS9, MAN2A2, FOXK1, MYADM, FCGR3A, ATXN7L1, SCARB2, PPARGC1B, SUSD6, IRF8, C1QTNF1, NAA15, WTAP, GLB1, LRCH4, VPS50, SERBP1, RYK, IPO7, RPL15, ARAP1, TPCN1, TTC19, SLC60A2, BCL11A, GUF1, HNRNPC, APBB1IP, ZNF121, BMS1, PIGL, KDM6B, GLUL, IWS1, TGFB1, RGS19, TXNIP, ASAP2, TMEM51, RPL23, PTMA, RILPL2, NAA25, TPST2, PPFIA1, SETD7, HSP90AB1, DDX19A, NRIP3, LST1, PDE4A, C9orf78, GPI, TGFBI, MMP14, ACVR2A, TIAM1, BACH1, PRMT3, TRERF1, ID2, IMMT, FLI1, PTGS2, TFAM, C1orf162, NHSL2, IL24, ZBTB17, NUDT4, MTREX, ZC3H7B, ZC3H15, NDUFAF2, SEPTIN11, HK2, TRAF3IP2, PARL, KCNQ1, RHOQ, DAPK1, MRPL20, CCL4L2, GLIS3, VDAC1, RAB39A, GTF3C3, TTC13, ZNF701, CCDC6, THUMPD2, MYO1B, MAN1A1, SKIC3, DOK1, LEO1, BRPF1, LUC7L2, ZNF146, BASP1, CASP4, FTSJ3, MEGF9, ANP32A, FIP1L1, CASS4, FASTKD1, LITAF, MICAL1, DOCK5, BCOR, S100A6, SMARCAD1, SNX17, CHD3, UNC13D, FMN1, PA2G4, CCL3L1, VSIR, CDC16, INIP, RGL1, ZNF316, GLIPR1, PNPLA6, ZNF706, GMDS, RREB1, CLEC4E, PIKFYVE, ST14, CYTH1, APOL6, TRPM2, GGA2, DNMT3A, MPHOSPH6, PLCB2, OGFRL1, DNPEP, ATP5F1B, DDX31, RAI14, SLC27A3, CLIP4, SNX29, ZNF124, UCK2, ARL6IP4, FTL, PRPF40A, RPL14, RAI1, EP400, WDR46, PHLPP1, MTRR, SSRP1, RTCA, FOS, NLRP3, RASGRP3, SLC23A2, GAPDH, CCL7, BCL3, CHMP3, CLPX, SURF6, CEP83, SRGN, HLA-DQB1, PLXND1, RAB5B, UTP4, MCTP1, LRMDA, RAP1GAP2, ZNF398, POR, AQP9, BHLHE41, TRMT1, ATP5PB, S100A9, PLEKHM3, SPECC1, NAV1, RNF145, CLNS1A, ASCC3, RBPJ, MAP3K3, HSPD1, CTSB, SRSF10, GTF2F2, QSER1, UBE2G2, CLUH, CRCP, ARMC9, LDLRAD3, NUDCD3, C5AR1, TCERG1, EVL, PPP2R5A, ALDH2, TET2, MRPS25, PLCG2, GDAP1, TXNL4A, PABPC4, ADAR, ITGB1, CCDC112, GSN, ILF3, GAS2L3, HSPA4, ACSL1, CLDND1, FBRS, CTSL, UBAP2, STXBP5, SRRM1, MDN1, XYLT1, AIF1, FERRY3, CSTF3, CLEC12A, SYNCRIP, TIMM23B, SP140L, TET3, MRAS, DDX39B, PPT1, PRKDC, AGO2, NOP56, PLCL2, SIPA1L1, CPD, PPP1R18, PCM1, DDX27, CYTIP, AKR1B1, NUMA1, AKAP13, SLC25A33, ZMIZ2, PTPRJ, TMX4, CCT5, USP25, TGM2, TYW1, NCAM1, SETD3, ERI3, SPIDR, DDX60L, TMEM38B, OSBPL11, UBE3A, HLA-DRB1, TJP2, PFKL, MOB3B, PLP2, FYB1, SMC1A, MRPL3, STIP1, FAM53B, CMC2, NUCB1, MAP2K3, LTV1, TMSB10, RPL28, PAPLN, PDE3B, PTPN11, MATK, EIF3G, AMPD3, SRD5A1, FAM124A, ADAP2, EPB41L3, RTN1, HNRNPU, ELL, VPS41, TFRC, NOP14, KLHL22, LRRFIP1, RSRP1, ITGB8, DDX55, CTSC, IGSF6, SLC45A4, ATP5F1A, MCTP2, EIF3B, ZC3HAV1, DDX10, WASF2, PDSS2, RPL38, KIAA0586, ESF1, TRA2B, TNS3, ERGIC1, YPEL2, DCLRE1C, REEP5, CHD1L, WIPF1, NDRG1, CD302, INO80, TBC1D5, CXCL1, EEFSEC, SNX5, DNMBP, CEMIP, SP110, EIF3L, PDE4B, CXCL5, RPL18, PPM1G, SOX5, MBD6, UBA2, PTGFRN, MT-CO3, ARHGAP10, RCC1, ACAD9, ALCAM, CRYBG1, RESF1, MS4A6E, GPNMB, LCP2, LPGAT1, MRRF, KIF3B, KCTD12, IRAK3, FCER1G, SLC4A8, PTPN9, ATM, SIL1, STX2, CAMKK1, ITFG2, CFDP1, HS3ST1, JAK2, ATP2A2, CYBB, RPSA, LACC1, CXCL8, DDIT4, MTDH, TRMT6, POLD1, REV3L, EHD4, RABL6, QKI, NBPF19, RBM26, IRS2, UBTF, NLN, GPR68, NAIP, PHF14, NOP58, SYMPK, LIPA, GK, UBE3C, VPS35, ANAPC1, TVP23C, NCKAP1L, NAGA, MAML2, RAB27A, ITPKB, ANKRD28, MARCHF1, COX16, NOL4L, IL27RA, CD36, IL6, DGKH, SZRD1, MET, SH3BP1, QPRT, ZFP36L2, HCLS1, PRPF38B, NEMF, GPCPD1, CLYBL, SLC11A1, CHKA, TGFBR1, SHQ1, HSD3B7, YBX1, C2CD5, EEF2, ARPC4, CDK14, ANTXR2, DNER, DNAJC13, TIMM44, MAML3, YTHDC2, SET, CEP85, TPRG1, SLC44A1, SETDB2, CSNK2B, RIPOR2, RAPGEF6, PRAG1, RASA1, RNH1, ZC3H12C, CAPRIN1, TBC1D22A, ABI1, ITPA, PPP3CA, LIMD1, PIM2, RPL13, TTC3, DDX41, ITPK1, ANKRD13C, ECHDC1, MINDY3, ERCC6L2, S100A4, METAP2, TTYH3, GABARAPL2, PPIP5K2, HNRNPH3, RPL5, SORBS3, SLC16A10, KLHL8, DNAJC11, OLR1, BTG1, ARIH2, TAS2R14, IFI30, SPATA13, PLEKHA7, PCGF5, ATXN7, SMARCC1, CNOT6L, TGFA, SENP6, CORO1C, TNPO1, KPNB1, EEF1A1, FBXW5, SLC25A5, ACAA2, WDR43, XPO7, SORL1, WDR75, NCOA5, COPS3, AGO1, SIK3, AKAP11, STIM2, RRP1, MAP3K4, ZBTB21, ZRSR2, HDAC4, CEBPZ, LAMP1, ADIPOR1, FAF1, SHB, FNBP1, SLC3A2, TAF15, SGMS2, SLC25A32, CDKAL1, MRPS27, RAP1B, EHMT1, INPP5D, HNRNPR, SRGAP2, KRI1, CLEC7A, CHD8, RNF20, ZC3H12A, CRYBG3, WDR36, ZNF518A, WDR7, CBLB, CAMK2D, SRSF6, HLA-DQA1, BLTP2, STK24, PPP2R5E, SERPINA1, ODF2L, MIEF1, SNRNP70, RSRC1, RPF2, BCL2L11, TAF1, ARRB1, DAGLA, ARRB2, VPS45, SENP3, NIPSNAP2, TUBB4B, BTK, LIMK2, IL2RA, IL15, EIF3K, PIK3CD, SQOR, BCCIP, RNF19B, SLC2A13, ELP4, PID1, TFEB, VCL, RNF213, HNRNPA2B1, WDR33, PTPN6, RPS6KA1, HEATR3, CHD9, KDM2B, SEC11A, TMEM242, SH3KBP1, SVIL, NCBP1, PILRA, HNRNPM, TNFAIP3, PPFIBP2, VOPP1, CLIP2, EXOC6, NEK6, STX18, COMMD10, FAM78A, CCDC88C, RPS23, GRK3, AGAP6, TACC3, SUCLA2, LRPPRC, VRK2, PDIA4, LSS, WDR4, GPATCH4, SLA, UBR4, RPS8, AOPEP, MBNL2, THOC7, FPR3, PYGL, MAF, TTLL11, ARSB, EPB41, PPM1H, AGRN, RBM8A, TMED8, MROH1, PIK3R1, NOP2, RBM28, ZZEF1, RPRD2, AKNA, DNM2, MAD1L1, EIF2AK4, MSI2, KREMEN1, RAB7B, TMEM236, FAM177B, PNRC1, IRGQ, TOMM40, ULK1, CTSS, MLXIP, SUN2, PLD3, MATR3, TP53, PPARG, MAP3K14, LARP1, FNDC3B, DHX15, CLPB, PDK4, SF1, PPARD, POLA1, KCNK13, RNF216, PEAK1, TCF12, ZEB2, SAFB, SSBP4, IFNGR1, FAM110A, SUFU, RABGGTB, SLC30A4, MAP4K3, DAB2, PPP1R12B, PAG1, GOLGB1, SCAF11, MMS19, SHLD1, MFSD12, SF3A3, NR3C1, SOCS6, DHX57, UBALD2, ADK, PRORP, DNHD1, MXD1, ENOX2, HSD17B4, PHF1, SIGLEC14, DEPDC5, RPS16, MGMT, UTP20, RPL17, CS, TNRC18, POLR2B, FSIP1, ATP6V0A1, UBE2E1, SLC37A2, S1PR2, NAA50, MYO9B, KIF1C, NCLN, SHKBP1, PALM2AKAP2, TFCP2, HLA-DRA, GCNT2, APP, SLC39A11, KTN1, THRAP3, RABEP1, ICAM1, CSRNP1, PREP, PVR, IFI16, PARVB, ITGA5, DYRK2, PPP1R7, NDUFV3, ST18, CD276, GPAT3, AAK1, ACOT11, SSB, GLTP, PAK2, UBE2H, DUSP4, AKR1C1, HIVEP2, CAAP1, BIRC6, LAT, NNT, TIGAR, FOCAD, CSNK1E, ACAP3, TTC39C, RAPGEF1, MEI1, RPL34, RAB13, CARD9, CD55, PPIA, RASGEF1B, LARP4B, RARS1, CNBP, PFDN5, PABPC1, NUCKS1, RPS4X, USP14, ATXN1, CD59, CDYL, IFITM10, SCARF1, RPS6, PTPN22, CD274, DHRS7, GNB1, SRPK2, SLC11A2, BCAT1, ACO2, NCEH1, BANP, CENPB, OSBPL3, SIRPA, DNAJC21, LEPR, INPP4A, METAP1, NOC3L, RPL32, DDX42, CCT8, PPP1CC, LTA4H, HPCAL1, ARHGAP25, TM4SF19, PIEZO1, PCBD2, RAP2A, DNAJC15, ELOVL7, NUBP1, NDUFS5, AFDN, MT-ND1, DIP2B, PHLDA1, ZDHHC7, ABCG1, NSUN2, GTPBP6, TEX2, BMAL1, PIAS2, DECR1, GALNT6, N4BP1, COLGALT1, SAT1, ITFG1, ALPK1, MLYCD, URI1, FKBP5, SNX13, RPL19, GSAP, ELMO1, USPL1, SEMA4A, MBOAT1, SMOX, PIGX, CEP192, PNPT1, HSPA9, EEA1, INHBA, JAML, RNF24, EIF3M, LPAR6, ZNF37A, RABGEF1, AKAP10, RPLP0, ATAD3B, STX4, SCFD1, PRR16, MAN2B1, FERMT3, INTS7, GTF2I, SLC7A11, HSPBAP1, FOXK2, RASAL1, XPO4, TANK, PHTF2, DDI2, MLEC, PLK3, NEDD4L, ITPR1, MYBBP1A, RBMS1, HMGB1, HSP90B1, MLKL, TXLNA, SESN2, FLRT2, GSPT1, AKR1A1, MRTO4, FYN, CAT, CALM2, RPS3, MLLT10, SEPTIN10, IARS1, SKI, SRRM2, GPX1, RPS17, CHN2, HIP1, GASK1B, WDR70, JAZF1, MRTFB, CPEB4, ENG, SAMD4B, RPS3A, SGPL1, ZZZ3, PPM1M, RPL36A, ARSG, GAS6, CMSS1, NACA, PLBD1, TBCE, SRSF7, RPS12, ZC3H13, CUL2, UGCG, AFF3, PLAGL1, CBL, P2RX4, DGKD, KAT6A, NAT10, MEMO1, PPM1L, ALDH3A2, CELF1, REEP3, AKT3, SERPINB9, CCL24, PSAP, B4GALT1, MIMS1, AFG3L2, MORC2, IL1RAP, NIBAN2, CTR9, FES, NUP155, CMTM1, RASAL2, LARP4, RFX8, CKLF, ARHGEF10L, TAGLN2, PXK, RIOK1, LY86, SLC43A2, MCPH1, PLOD1, RAC2, ARMC8, CD9, H2AC6, CSF1R, WDR11, PLD1, DUS2, STX8, ZNF736, ANKRD44, IQGAP2, CEPT1, MBNL1, MTR, NOC2L, SYK, ADAM8, TRIP10, POU2F2, SCFD2, MYCBP2, EPS15L1, WDR81, FRY, GAPVD1, NUDT3, DENND5A, CCDC47, TREM1, FUBP1, EXOSC7, ERCC5, PKN2, OXSR1, EIF3D, ST7L, ZNF710, UQCC1, TGFBRAP1, SSBP3, RUNX1, USF2, COA1, DMXL1, ANXA11, RBM19, PLAU, ZNF804A, RNF130, SRBD1, DCUN1D3, FMNL3, CSF3R, ATG4C, FAM20C, EIF3J, HMGA1, GATB, WDR91, IL6R, RNF149, FARSA, TMSB4X, CTSD, PFDN2, DUSP3, MPZL1, SLC25A37, HTT, CPT1A, CYCS, TAF3, RNF135, PSTPIP2, PPIF, EIF5B, ST8SIA4, RPS10, CREBRF, HIPK2, ZNG1A, ST13, KANSL2, LGMN, MAZ, UNC93B1, LSP1, PAK1IP1, SLC27A1, SLCO2B1, PPA2, RSL1D1, ST3GAL5, AHNAK, TAF4, SLC36A1, PHACTR2, CENPP, EPRS1, TM9SF4, ADA2, ZNF761, RNF13, CLIC4, GDI2, EREG, SMARCA4, DNAJC2, OTUD6B, FLNA, MICAL2, FBXL20, DENND4C, IFT88, PARP12, PIK3R6, CHD7, SIPA1L2, RPL7A, NIPA2, METTL2B, NOD1, OSCAR, SCO1, KIDINS220, BTF3L4, RNF217, PTGES3, SIRPB1, FCGR2C, CDV3, ARHGAP24, TTL, PDXK, KMT2E, TFEC, TOMM70, BORCS5, ITGAE, CD48, LIMK1, DOP1B, INPP5F, HNRNPD, RPGR, DDX46, DDX23, UTRN, CDK6, SGPP2, IER3, DNMT1, RPL3, PAK1, MCOLN1, NFX1, ADGRE5, IDS, SNRPD3, FAM107B, ATP6V1A, HIRA, LRIG2, PUM2, SH3PXD2B, MRPS28, KATNIP, TRIM36, ARID1B, SEMA4D, LHFPL2, TNFRSF10B, B3GNT5, COMMD1, LETM1, USP24, B3GALNT2, MTG1, SLC25A40, RPL35, NAA10, MGAT1, MARCKS, RIPK2, FAM13B, ZNF577, UGGT1, UPP1, NUCLEOLIN, AK2, GOLIM4, PDIA3, PLXDC2, CYREN, RPL4, SAFB2, PDLIM7, VAMP8, HEXB, SPACA6, AGPAT4, BLTP3A, LUC7L3, TAF1D, GDI1, IPO8, SLC25A13, OXA1L, THOC2, AARS1, TPM3, CTPS1, SIMC1, PITPNC1, SFPQ, PHRF1, MPHOSPH10, AP2S1, AFF1, TGFBR2, WIPI1, RNASEH1, PIK3AP1, ACE, TMEM170B, DIDO1, NDUFAF6, TCIRG1, ANKFY1, SLC7A1, TMX3, RAPGEF2, ARHGEF7, AGPAT3, HVCN1, HM13, IRF2BP2, TRAK1, GRB2, FARSB, DOCK3, ANAPC7, SNTB1, CMIP, HNRNPUL1, SLC9A8, TNFRSF1B, CIAO1, RPL37, TEP1, BAZ2B, PRKCB, TOM1, ARHGAP17, ABHD12, FLNB, MGLL, SESTD1, ARID3B, NOM1, CHIC2, WDR12, NFAM1, UBA1, NINJ1, GRAMD1A, DHX36, ANXA4, SLC25A6, NUTF2, CCR5, ITGA4, MSANTD3, PACS1, MFSD1, MDH2, RUBCNL, LY96, MAST2, NUP205, HCK, COTL1, ARID5B, MTHFS, CYFIP1, STARD7, TYROBP, GPSM3, ARHGAP4, METTL9, TMEM43, SRC, ST6GAL1, HDAC3, STX1A, ABTB3, BCAP31, TNIP1, CALCOCO2, STK10, PTPN12, GCLC, MBTD1, RBMX, TPM4, YWHAG, STAT5A, DPYSL2, RPL10A, DOP1A, SLC26A11, EPHB2, CLCN5, MT2A, RPSA2, FUCA1, ZYX, ABTB1, XRN2, SUPT16H, ELOVL5, RHOT1, HSD17B12, MTIF2, CNDP2, RPS29, FNBP4, DGLUCY, MT-ATP6, COMT, NAA20, BZW2, WNT5A, HDAC8, PMM2, FKBP1A, RPL8, MTMR10, USP7, MECP2, PLCL1, RPS15A, CD74, SGK1, BCL2, WBP2, CLINT1, HLA-DRB5, ZNF106, SH3BGRL3, ADCY9, LDHA, TKT, FOXO3, PRKAR2A, CD52, MRPS5, APPL1, CD101, NFKBIZ, SLC16A7, USP36, TSPO, CD180, RPL18A, LYRM4, CYRIA, RSU1, SPTLC1, PRKCA, GRK6, TPD52L2, IDE, LOXL3, RAP2B, GSDME, NCOR1, KDM4C, PCBP2, SH3TC1, MPP1, NFIC, MGME1, YWHAH, AGPS, PLCB1, NFKB2, LARS2, TPR, U2SURP, ATP6V0A2, COLEC12, NF2, MT-CO1, CDCP1, HBEGF, DRAM1, NAB2, EMB, TES, CTSH, ZNF649, COX5A, SRRT, DZIP1L, PARK7, HDAC9, ATR, TCP1, CANX, ARHGAP18, CXCL2, POLR3E, RPS2, ARHGAP15, ALDH1A2, UBASH3B, NCBP2, EVC, PDCD11, ADM, EEF2K, GFM1, OSGIN2, NONO, JMJD1C, FGD6, LAP3, TTF2, AQR, CCNY, PRRC2B, UAP1L1, BMP6, ACTN1, CUEDC1, STIM1, RBM3, KIAA0930, GNA15, CUX1, PDSS1, PIGN, THBD, EIF2A, DENND1A, SLC2A6, ERC1, TMEM50A, CCL2, HADHA, KLHDC4, OSBPL1A, TASOR, GLUD1, RPL12, DYNC1LI1, ABCE1, CYB561A3, PRCP, TBC1D12
